Source: Rummagene, which extracts columns of genes from supplementary tables. Genes are given as human symbols even where the study used another organism, and not in the table's order.

Genes (44): AGFG1 ARL6IP6 ATG12 ATP11C BORCS7 CHPT1 CMTM4 CNOT6 CPOX DENND6A DLD E2F7 EIF1AX EML4 ETNK1 FBXO27 FDFT1 FRAT2 GALNT7 GPR137B HIPK3 HOXB8 LGALS8 LIN28B LRRC58 MLLT11 NXPE3 PAK3 PAQR3 PDGFA PDZD8 PGM2 PRMT2 PRPF40A PXK RBM6 SCML1 SIKE1 TMEM97 UBE2Q1 UHMK1 USP24 USP45 WDR17
Column: 1476-4598-9-24.nxml--Cyclin_D3_down_regulated_genes
Caption: co-regulated target genes potentially are genes that were downregulated as a result of either D**1**  List of downregulated genes in PANC1 cells transfected with cyclin D1 or cyclin D3 siRNAGene SymbolSLC18A2TncRNAPRDX2LOC400043ELOVL6PTBP2AHNAKLOC348840FAM70APPP2R1BCA5BLC9orf5

Genes (38): ANP32E ARL6IP5 ARMC8 BCAT1 BEX2 C12orf57 C1orf52 CDKN1A CRLF3 CUL3 CYP26B1 DBF4 DHX40 DLL1 FNDC3B GADD45B GPR180 GPRC5B IFIH1 IFIT2 IQCK LIMS3 MAP9 MBOAT1 PDCD4 PLAGL1 POGLUT2 PPP2CB RAB27A SERBP1 SGK3 SKP2 SLC35F3 SLC39A6 SYT11 TIA1 TMEM140 VCPKMT
Column: 1476-4598-9-24.nxml--Unnamed_4

Genes (8): AHNAK ELOVL6 PPP2R1B PRDX2 PTBP2 SLC18A2 TMEM245 TMEM255A
Column: 1476-4598-9-24.nxml--Unnamed_8

Genes (29): AHNAK BICD2 DDHD1 DLG5 DPYD ELOVL6 FNBP1 H2BC5 IFT27 LAMA4 LSM10 MESD MICAL2 NES NEXN PDE8A PPP2R1B PRDX2 PTBP2 PTX3 SLC18A2 STK40 STX12 TENT5C TLE5 TMEM245 TMEM255A ZNF664 ZSCAN29
Column: 1476-4598-9-24-S5.DOC-0-Gene_Symbol
Caption: CCND3, or a non-specific control (NS). Our dataset included 189 probe sets corresponding to 16**5**  Additional file 5Supplementary Table 2A-2C. List of downregulated and upregulated genes in common with both D1 and D3 cyclin knockdown. Probe sets listed are altered at least 2-fold downregulated (green) or upregulated (red) compared with the non-specific siRNA experiment in control cells, and were mapped to UniGene, Entrez Gene and SwissProt. Genes/proteins that were matched to protein-protein interactions (PPIs) in I2D ver. 1.7 appear in boldface in SwissProt ID  Click here for file

Genes (122): ABCA1 ADAM19 ADCY9 AGFG1 ARL6IP6 ARSI ATG12 ATP11C BCL2L1 BORCS7 BTNL9 C1QTNF12 C6orf120 CAPS2 CASP7 CAT CD55 CD59 CDC42EP3 CHPT1 CKMT2 CLDN1 CMTM4 CNOT6 COL11A1 CPM CPOX CTTN CUX1 DENND6A DENR DLD DSEL E2F7 EDN1 EIF1AX EML1 EML4 EPHA7 ETNK1 FAM222A FAM3C FBXO27 FDFT1 FLRT2 FRAT2 FRMD6 FZD4 G3BP2 GALNT7 GJB2 GJB6 GPR137B HAS3 HEXIM1 HIPK3 HOXB8 HSPA2 JUN KMO KRT15 LGALS8 LIN28B LRATD2 LRRC58 MAP2 MAP4K4 MGLL MLLT11 MSRB3 MYRIP NEGR1 NRBF2 NXPE3 OPN3 PAK3 PAQR3 PCDH20 PDGFA PDZD8 PGM2 PGM2L1 PHF10 PLPP2 PLXNA1 PODXL POMGNT1 PRMT2 PRPF40A PSD3 PTHLH PTPRH PXK RBM6 RBMS3 RGS2 RRBP1 SCML1 SERPINE1 SGK1 SIKE1 SLC2A12 SLITRK6 SYNE3 TBC1D9 TGM2 THBS1 TMEM97 TMPRSS2 TPM1 TRAF3 TSC22D1 UBE2Q1 UCKL1 UHMK1 USP24 USP45 WDR17 ZNF320 ZNF468 ZNF512B ZNF84
Column: 1476-4598-9-24-S5.DOC-1-Gene_Symbol

Genes (61): ABRAXAS1 ANP32E APEH ARL6IP5 ARMC8 BCAT1 BEX2 C12orf57 C1orf52 CDK6 CDKN1A CRLF3 CUL3 CYP26B1 DBF4 DENND5A DHX40 DLL1 EMC6 FNDC3B GADD45B GANAB GPR180 GPRC5B IFIH1 IFIT2 IQCK KHNYN LIMS3 MAP9 MBOAT1 MFN1 PDCD4 PLAGL1 PLCXD1 POGLUT2 PPP2CB RAB27A RYR1 SERBP1 SETD7 SGK3 SKP2 SLC35F3 SLC39A6 SYT11 TFPI TIA1 TMEM140 TRIM60 TRIOBP VCPKMT WBP4 ZCCHC24 ZNF267 ZNF454 ZNF678 ZNF680 ZNF708 ZNF721 ZNF91
Column: 1476-4598-9-24-S5.DOC-2-Gene_Symbol

Paper: PMC2824633
